Gene lists read by software from the paper's tables and supplementary files (Rummagene). Names were converted to human gene symbols, whatever the organism studied; row order is not kept.

Genes (9): CXCL1 CXCL2 CXCL3 CXCL5 CXCL8 IL6 MMP1 MMP12 MMP3
Column: CPR-58-e13734-s001.docx-0-Primer_Name

Paper: PMC11693564
